Gene lists read by software from the paper's tables and supplementary files (Rummagene). Names were converted to human gene symbols, whatever the organism studied; row order is not kept.

Genes (21): ACADSB, ANKDD1B, ANKRD31, C10orf88, CERT1, CUZD1, FAM24A, FAM24B, GCNT4, HMGCR, IKZF5, MS4A2, MS4A3, MS4A4A, MS4A6A, OOSP1, OOSP2, POC5, POLK, PSTK, TCN1
Column: pgen.1011631.s002.xlsx-Table_C-Unnamed_1; pgen.1011631.s002.xlsx-Table_D-Unnamed_1; pgen.1011631.s002.xlsx-Table_E-Unnamed_1; pgen.1011631.s002.xlsx-Table_F-Unnamed_1; pgen.1011631.s002.xlsx-Table_G-Unnamed_1; and 6 more

Genes (20): ACADSB, ANKDD1B, ANKRD31, C10orf88, CERT1, CUZD1, FAM24A, FAM24B, GCNT4, HMGCR, IKZF5, MS4A2, MS4A3, MS4A4A, MS4A6A, OOSP2, POC5, POLK, PSTK, TCN1
Column: pgen.1011631.s002.xlsx-Table_D-Unnamed_2

Paper: PMC11984970
